Gene lists read by software from the paper's tables and supplementary files (Rummagene). Names were converted to human gene symbols, whatever the organism studied; row order is not kept.

Genes (6): QSOX1, RERE, TRIM22, UBAP2, UHRF1, WDR25
Column: 41419_2023_Article_6389.nxml--Parental_gene
Caption: Compared with PD-1/PD-L1, there is relatively little research on the regulation of CTLA-**4**  CircRNAs regulate CTLA-4 and other immune checkpoints in cancerQSOX1UBAP2WDR25UHRF1RERETRIM22

Genes (6): CD274, CXCR4, PHF21B, PKP3, YAP1, ZEB1
Column: 41419_2023_Article_6389.nxml--Target
Caption: Compared with PD-1/PD-L1, there is relatively little research on the regulation of CTLA-**4**  CircRNAs regulate CTLA-4 and other immune checkpoints in cancerQSOX1UBAP2WDR25UHRF1RERETRIM22

Paper: PMC10766988
